Paper: PMC10897412
Gene lists read by software from the paper's tables and supplementary files (Rummagene). Names were converted to human gene symbols, whatever the organism studied; row order is not kept.

Column: 41467_2024_46056_MOESM4_ESM.xlsx-Suppl_Fig_6a-Unnamed_0; 41467_2024_46056_MOESM4_ESM.xlsx-Suppl_Fig_6b-Unnamed_0
Genes (10): C5, C4A, C6, PLAC8, C9, C7, C3, C12orf57, SUPT20H, C2
